Paper: PMC12122316
Source: Rummagene, which extracts columns of genes from supplementary tables. Genes are given as human symbols even where the study used another organism, and not in the table's order.

Column: fimmu-16-1550839.nxml-Table_2-Related_genes
Genes (21): ADAM10, ADAMTS9, CNP, COL5A2, E2F1, FKBP5, FSTL1, FZD4, HDAC4, HIPK2, IL17A, IL6, MMP15, PCSK6, PDK4, RSPO1, SCUBE2, STAT3, TLR4, TRAF6, YY1
